Gene lists read by software from the paper's tables and supplementary files (Rummagene). Names were converted to human gene symbols, whatever the organism studied; row order is not kept.

Genes (6): MGMT, CDKN2A, GATA4, GATA5, DAPK1, RASSF1
Column: oncotarget-08-63978.nxml--Gene
Caption: risk for LC was evaluated by comparing gene methylation prevalence at baseline in the **3**  Comparison of gene promoter methylation prevalence in sputum from ECOG-ACRIN lung cancer patients to the lovelace smokers cohort (LSC) and pittsburgh PLuSS cohortP16MGMTDAPKRASSF1AGATA4GATA5PAX5αPAX5β

Paper: PMC5609978
